Paper: PMC8126644
Source: Rummagene, which extracts columns of genes from supplementary tables. Genes are given as human symbols even where the study used another organism, and not in the table's order.

Column: mmc1.docx-0-Primer_Number
Caption: Supplementary data 1
Genes (9): CDKN2D, EXOSC1, EXOSC10, EXOSC2, EXOSC6, EXOSC8, EXOSC9, MRPL28, TPPP3
